Paper: PMC4614935
Gene lists read by software from the paper's tables and supplementary files (Rummagene). Names were converted to human gene symbols, whatever the organism studied; row order is not kept.

Column: rbccv-30-04-0497.nxml--Unnamed_0
Caption: MGALCGGEGMVFPMP
Genes (5): ALLC, MGAM, PODXL2, PPP1CB, VCL
